Paper: PMC5899451
Gene lists read by software from the paper's tables and supplementary files (Rummagene). Names were converted to human gene symbols, whatever the organism studied; row order is not kept.

Column: pnas.1719138115.sd01.xlsx-TF_Homo-Protein_name
Genes (37): CXXC1, DMRT1, DMRT2, DMRT3, DMRTA2, DNMT1, E2F2, EMX1, FOXG1, FOXK1, FOXP1, GCM1, GMEB1, HOXA2, HOXB13, KDM2B, KMT2A, LBX1, LHX2, LHX6, MYRF, NFATC2, NFATC3, NOBOX, NR2E1, NR2F6, NR3C2, POU6F1, RARG, RFX2, SHOX, TET1, TLX2, VENTX, ZFHX2, ZFHX3, ZHX1

Column: pnas.1719138115.sd01.xlsx-RBP_Homo-Protein_name
Genes (68): A1CF, ANKHD1, CELF4, CELF5, CELF6, CNOT4, CPEB2, CPEB4, DAZAP1, ELAVL1, ENOX1, ESRP2, FMR1, FXR1, FXR2, G3BP2, HNRNPA1, HNRNPA1L2, HNRNPA2B1, HNRNPC, HNRNPCL1, HNRNPH2, HNRNPL, IGF2BP2, IGF2BP3, KHDRBS1, KHDRBS2, KHDRBS3, LIN28A, MATR3, MBNL1, MSI1, PABPC1, PABPC3, PABPC4, PABPC5, PABPN1, PCBP1, PTBP1, RALY, RBFOX1, RBM24, RBM28, RBM3, RBM4, RBM41, RBM42, RBM46, RBM5, RBM6, RBMS1, RBMS3, SAMD4A, SART3, SNRNP70, SNRPA, SRSF1, SRSF2, SRSF7, SRSF9, TARDBP, TIA1, U2AF2, YBX1, YBX2, ZC3H10, ZCRB1, ZNF638
